Paper: PMC13667922
Gene lists read by software from the paper's tables and supplementary files (Rummagene). Names were converted to human gene symbols, whatever the organism studied; row order is not kept.

Column: pbio.3004048.s026.xlsx-Fig_S1B-TF
Genes (517): FOXD3, SLC5A5, TP53, RELA, AFF4, SIRT6, NFYC, ZNF384, NR1D1, NSL1, HCFC1, RBFOX2, ZNF322, TWIST1, ATRX, LDB1, GATA6, AHR, TRIM33, HDAC1, HOXA9, KDM2B, PPARGC1A, STAG2, ELL, SREBF1, GABPA, RUVBL1, FOSL2, NELFA, NKX3-2, ELK1, SIN3A, KLF1, CHD7, MYB, TBP, PAX6, MSL1, RBPJL, FOXK1, JUND, CBX2, RAD23B, NRF1, KLF3, NR5A2, BRWD1, ZNF143, BRCA1, NKX3-1, MAZ, CBFB, HIRA, CSTF3, TGIF2, GFI1, NEUROD1, FOXO3, ERF, SATB2, IRF4, TEAD4, NFIL3, SMAD1, HELLS, UTF1, H1-0, NFATC2, IKZF1, DNMT3A, SS18, MED23, FOXL2, SMARCC2, SETDB1, MTOR, ETS1, HDAC3, EPOP, KDM4D, PER1, KDM5B, ATF7, GTF2A1, DAXX, NFYA, NKX2-5, MITF, MEN1, PSMB1, KMT2C, PPARA, CBX8, KANSL3, KDM4C, GRIP1, NR1D2, CREBBP, SOX6, RELB, IKZF3, ETS2, NELFB, RCOR1, EOMES, EZH2, MBD2, RXRG, CUX2, HAND1, EHF, ASH1L, NFIC, ACTB, KAT5, STAT5A, AR, JARID2, SRSF1, STAG1, NKX2-1, NCOA3, NBN, KDM1A, HSF1, SUMO1, PKNOX1, MAF, MSX1, SUPT5H, PRDM9, CHD1, BCL3, GLI1, TBXT, ZFPM1, HOXC9, NR6A1, JMJD6, LHX2, FOXA1, PAX7, POLR3A, ARID3A, TAF7L, ZIC3, RAG2, CLEC4F, SOX3, REL, CTR9, CDK7, HOXB4, ZIC2, ZMIZ1, MAFF, HEXIM1, CHD2, OVOL2, PRDM16, YAP1, MCRS1, MYOG, KLF4, BARX1, RFX3, RYBP, ETV6, PHF19, SOX4, LUZP1, ELL3, MEIS1, CDK8, KDM2A, KAT8, POLR2B, USF1, NIPBL, TET3, TFCP2, GTF2B, NPAS4, STAT2, MEF2C, DDIT3, OGT, GLI3, SMC5, ELK4, SMAD4, LHX3, NPAS2, SIX4, ONECUT1, PRDM1, WDR5, DMC1, CREB1, ZC3H11A, CHRM2, ISL1, THRA, BRD3, INSM1, GATA4, TBX5, TNNI2, SUMO2, USF2, AUTS2, PHC1, ATF7IP, FOXO1, ELL2, EHMT2, KDM4A, ETV2, TBX19, NLRP3, SPNS1, FOS, JUN, HMGA2, DMRT1, PBX1, TBX21, TFE3, CRY1, CEBPG, HDAC2, KLF5, NFE2, ZFP42, DNMT3B, POU2F1, SPIB, PARP14, RXRA, RAG1, TCF7, MECP2, BCL6, NCOR1, POLR3G, EED, EBF1, HRAS, STAT5B, BMAL1, ELK3, ELF1, ZFX, TFAP2A, DPPA2, CDK9, RAD21, HOPX, ZKSCAN1, NCOA2, MBD1, TNFSF11, OLIG2, ZNF335, NCAPD3, POLR3GL, CHD8, PHF20, PWP1, SIX2, MBD4, SOX9, ATOH1, SOX10, SCML2, KDM3A, KLF15, GFI1B, TOP2A, CBX3, TGIF1, TCF7L1, CXXC1, TBX3, SUV39H1, MTF2, TEC, HNF4A, RFX5, PAX3, MEF2D, PARP1, NKX6-1, NR3C1, MYCN, MLLT3, NR4A1, DNMT3L, H2AX, GRHL3, PITX1, LMO2, SUZ12, SMC1A, ESRRB, KDM5C, GTF2F1, SFMBT1, SRSF2, NLRC5, UBTF, SATB1, E2F3, REST, FOSB, TFAP2C, ERG, KDM6B, MRTFB, SIRT1, ATF2, ASH2L, AEBP2, SMARCA4, TOP2B, H2AZ1, RFX1, AFF3, NCOR2, JUNB, PRDM14, TRIM28, CRY2, STAT6, MED1, CRX, CTCF, PHOX2A, RUNX2, CEBPA, PRDM4, RBBP5, CBX7, IRF1, MBD3, CLOCK, RORC, GATA1, CTNNB1, RFX2, NANOG, PER2, THAP11, E4F1, RBPJ, MYOD1, TCF4, NFE2L2, CLK1, HIF1A, SMCHD1, DICER1, EGR1, TRIM63, YY1, BATF, PAX5, EZH1, RB1, MAX, FEZF2, MAPK8, PPARG, KDM5A, ATF3, ATF4, NR1H2, MXI1, KMT2A, AURKB, RARG, ING1, TET1, TMPRSS4, RAD51, FOXP3, NR0B1, MYO1C, KAT2B, HEY1, STAT4, MYC, RORA, SRF, POU3F3, HNF1B, TAF1, SOX2, STAT1, DZIP3, NFIB, RARA, OTX2, BHLHE40, MTA2, H3-3B, FOXA2, SOX11, ZBTB17, FLI1, ESR1, PRDM5, SP1, ZFP57, CBX5, CEBPB, BATF3, POLR3D, RFX6, TAL1, RUNX1, MED12, GRHL2, ESRRA, DDX5, HSF2, TAF3, ERCC3, STAT3, EGR2, VDR, SRC, SMAD2, AICDA, POU3F2, GATA3, SMARCA5, SUPT6H, RNF2, TCF12, NOTCH1, NFYB, PAXIP1, MAFA, TBX20, NR2F2, POU5F1, TAF9B, BACH2, H1-3, MRTFA, USP16, E2F4, MYF5, LYL1, MSL2, EP400, ASCL1, MAFK, CAPG, HEY2, IRF3, PTF1A, E2F1, GTF2E2, NEUROD2, IKZF2, BCL11A, BMI1, ARID1A, IRF8, NELFE, ELF5, PDX1, MZF1, RAP1A, FGFR1, TET2, POU3F1, CTCFL, MYBL1, TDG, KDM4B, BRD4, DMRTB1, SMAD3, SPI1, TEAD2, BAZ1A, IRF7, GATA2, CHD4, ASCL2, NR0B2, RUNX3, LBR, SMC3, NCOA1, GSK3B, GPS2, INO80, SUV39H2, CDX2, BAZ1B, HNRNPL, DPY30, KDM6A, SOX17, SIN3B, BRD2, THRB, REPIN1, MEF2A, NFATC1, KMT2B, NUCKS1

Column: pbio.3004048.s029.xlsx-Fig_6D-Unnamed_0
Genes (10): ARID1B, BRD7, SMARCD2, SMARCD3, SMARCC2, SMARCD1, PBRM1, ARID2, ARID1A, DPF2

Column: pbio.3004048.s029.xlsx-Fig_S14C-Unnamed_0
Genes (9): WDR82, POLR2A, CHD1, PHF2, INTS11, RBBP5, KDM5A, POLR2J, WDR5

Column: pbio.3004048.s029.xlsx-Fig_S14E-Unnamed_0
Genes (7): INTS14, INTS7, INTS9, INTS12, INTS13, INTS11, INTS10
